Gene lists read by software from the paper's tables and supplementary files (Rummagene). Names were converted to human gene symbols, whatever the organism studied; row order is not kept.

Genes (5): ESR1, IL1B, JUN, PTGS2, STAT3
Column: v1.xml-Table_2-Gene_name

Genes (98): ABCB1, ACP1, ADCY1, ADORA1, AKR1C1, AKR1C2, AKR1C3, ALOX5, AR, ATP12A, ATP1A1, ATP2A1, BCL2L1, CDC25A, CDC25B, CDC25C, CES2, CNR1, CNR2, CTRC, CXCR1, CYP17A1, CYP19A1, CYP2C19, DUSP3, EDNRA, EPAS1, ESR1, ESR2, F2, F2RL1, FDFT1, GLI1, GLRA1, GLRA2, GSK3B, GSTM1, HMGCR, HSD11B1, HSD11B2, HSD17B2, IARS1, IKBKB, IL1B, ITGAL, JUN, KCNA3, METAP2, NOS2, NR3C1, NR3C2, OPRD1, OPRK1, PCSK7, PDCD4, PDE4D, PGR, PLA2G1B, PLA2G2A, POLA1, PPARA, PPARD, PPARG, PPM1B, PPP1CC, PPP2CA, PPP2R5A, PREP, PRKCA, PRKCB, PRKCD, PRKCE, PRKCG, PRKCH, PRKCQ, PRSS1, PTAFR, PTGES, PTGS2, PTPA, PTPN1, PTPN11, PTPN2, RAP1A, RORC, RPS6KA5, SERPINA6, SF3B3, SHBG, SLC2A1, STAT3, TAS2R31, TERT, TLR9, TRPV4, TTL, VAV1, VDR
Column: MI-2026-3971886-s002.xlsx-Table_S2-Unnamed_1

Paper: PMC13504369
